Paper: PMC7287215
Source: Rummagene, which extracts columns of genes from supplementary tables. Genes are given as human symbols even where the study used another organism, and not in the table's order.

Column: Table_2.XLSX-TableS2-DLGAP1-AS1
Caption: features were used for building the classifier. The 134 optimal features were listed in **Supplementary Table S2**  The 134 optimal features for building the classifier  Click here for additional data file
Genes (105): JDP2 FOS KIF3C OLAH KATNB1 ERGIC1 EXTL3 TMCC3 GMFB QPCT SLC9D1 TMEM120A TTC39C IL1R1 CSGALNACT2 RAB36 UBXN2B IL1R2 IRS2 ADRA2C DPY19L3 ORMDL1 TAF1L ANKRD11 SLA IL18R1 APOL3 PHKG1 SYAP1 IRAK3 GABARAPL1 PYM1 PADI4 FAM217B ECHDC3 TRMO KLHL8 H4C1 PCNX1 ABCC2 INO80B ADSS1 HSD11B2 SSH1 MXD1 FNIP1 CLEC4D MTF1 CLEC4E RTF2 MANSC1 MAP2K6 SLC49A4 SAP30 HBB HAPLN4 DUSP1 IL17RA BST1 PFKFB2 C2orf72 ABHD5 XPO6 KCNE1 PHC2 PIP4P2 MTMR6 MEGF9 CDK5R1 SLC37A3 PYGL AGFG1 SMAP2 LMTK1 FCAR GAB2 SHROOM2 NECAB3 SAMSN1 SYTL3 ANO10 FBXO33 DCK TLR2 RAB19 HNRNPA0 TPD52L2 CRK CDC42BPG GPR27 HRG HAL HCLS1 MUC5B CCL17 ZIC3 MOB3A PHKA2 CDCA4 FGD4 CPEB2 TLR4 ETF1 AQP9 SLC36A4
